Paper: PMC12647237
Gene lists read by software from the paper's tables and supplementary files (Rummagene). Names were converted to human gene symbols, whatever the organism studied; row order is not kept.

Column: 418_2025_2433_MOESM1_ESM.xlsx-male_vs_female_GDM_fpEC-Histochemistry_and_Cell_Biology
Genes (184): ABCA4, ABLIM3, ACAD11, ADAM21, AKR1B10, ALG13, ANKRD44, APOL3, ARFGEF3, ARHGAP22, ARSD, ART4, BCLAF3, BTN3A2, BTN3A3, CA5B, CABCOCO1, CAMK2D, CAPG, CARMIL1, CCDC125, CCDC14, CCDC146, CCND2, CD24, CD53, CD82, CDCP1, CFAP251, CHM, CHRNA1, CNTN3, COL12A1, CREG1, CRYL1, CTHRC1, CTSK, CUL4B, CYYR1, DDX3Y, DDX43, DDX60, DDX60L, DISP2, DNHD1, DPYSL4, DTX3L, E2F7, EBLN2, EGFR, EIF1AX, EIF1AY, ELFN1, ENO2, ETV1, EVA1A, FABP4, FAM120C, FLOT1, FLRT2, FLT4, FRY, GCOM1, GJA4, GPAT2, GPR146, GPR162, GSTM3, GSTT1, H2BC12, HACE1, HEY2, HPCAL1, HSD17B2, IER3, IL1A, IL31RA, IL7R, ITGA10, JADE2, JAG2, JAK2, KCNMA1, KDM5C, KDM5D, KDM6A, KLHDC1, KLHL3, LAMA5, LAMP3, LGR4, LIAT1, LIMCH1, LONRF3, LRRFIP1, LY6G5B, MALL, MANBA, MCTP1, MDM4, MMP19, MPP1, MRAS, NAV2, NCAM2, NDRG1, NECTIN3, NEK11, NEXN, NLGN4Y, NRP1, OAS1, OAS2, OGT, OR2A7, OR2L8, PAK1, PARP14, PARP9, PCDH17, PDPR, PIGF, PIN4, PLAG1, PNPLA4, POLR3G, PRKD1, PRKX, PRR5L, PUDP, PYROXD2, RGS17, RHOBTB3, RNASE10, RND1, RPS4Y1, RPS4Y2, RSPO3, SCIN, SEL1L3, SEPTIN9, SIGIRR, SIMC1, SIRPB2, SLC1A1, SLC25A37, SLC2A3, SLC44A4, SLC45A4, SLC46A3, SLC6A6, SMC1A, SNRPA1, SNTB2, SOCS5, SOHLH2, SPNS2, SPRED2, ST3GAL6, STARD4, STC1, STS, SYNE2, TBC1D8, THTPA, TMEM117, TMEM140, TMEM163, TMEM50B, TMTC4, TNIP3, TPTE, TPTE2, TRANK1, UBA7, USP54, USP9Y, UTY, VASH1, VEGFD, ZFX, ZFY, ZFYVE9, ZNF185

Column: 418_2025_2433_MOESM2_ESM.xlsx-male_vs_female_healthy_fpEC-Histochemistry_and_Cell_Biology
Genes (47): ACADSB, ASPHD2, C1QTNF5, CA5B, CHM, CIDEB, DDX3Y, DDX43, EIF1AX, EIF1AY, F2RL2, GASK1B, GSTT1, GSTT2, H2BC5, HSD17B10, HSD17B14, IL3RA, KDM5C, KDM5D, KDM6A, KLHL6, LHFPL2, MEST, MGARP, NOG, PM20D2, PNPLA4, PUDP, RAB11FIP1, RNASE12, RNLS, RPS4X, RPS4Y1, RPS4Y2, SLC38A5, SNRPG, STEAP2, SYAP1, TFPI2, TMEM98, USP9Y, UTY, XAF1, ZFX, ZFY, ZNF726
